Source: Rummagene, which extracts columns of genes from supplementary tables. Genes are given as human symbols even where the study used another organism, and not in the table's order.

Genes (23): KRT1, RPS16, KRT5, RPS17, RPS13, KRT7, KRT4, KRT16, KRT15, RPS20, RPS19, RPS15, PSMD1, KRT18, KRT9, KRT14, KRT20, RPS5, RPS18, KRT3, KRT10, KRT19, KRT17
Column: plants-13-02377.nxml-Table_2-Samples; plants-13-02377.nxml-Table_4-Sample; plants-13-02377.nxml-Table_5-Tree_Number

Paper: PMC11396814
